Paper: PMC12645941
Source: Rummagene, which extracts columns of genes from supplementary tables. Genes are given as human symbols even where the study used another organism, and not in the table's order.

Column: jvi.01453-25.nxml-TABLE_1-Target_gene
Genes (7): KPNA1, KPNA2, KPNA3, KPNA4, KPNA5, KPNA6, KPNA7
